Paper: PMC8350674
Source: Rummagene, which extracts columns of genes from supplementary tables. Genes are given as human symbols even where the study used another organism, and not in the table's order.

Column: atm-09-14-1145.nxml--Name
Caption: be hub genes. The top 10 genes in the network were ranked by degrees (**Table 3**)  Top 10 nodes in the network ranked by degreeALBAKT1MAPK1EGFRMMP9CASP3MAPK8SRCCATHRAS
Genes (10): CAT, MAPK8, HRAS, SRC, EGFR, MAPK1, ALB, MMP9, CASP3, AKT1
